Gene lists read by software from the paper's tables and supplementary files (Rummagene). Names were converted to human gene symbols, whatever the organism studied; row order is not kept.

Genes (57): ACOX1 ACSL1 ADAM17 AGPAT3 ALDH1L1 ANPEP ATF3 BZW1 CCN2 CDK4 CELA1 COL1A1 CPA2 CPB1 CPT1A CSNK2A1 CYB5A CYP1A1 CYP1B1 CYP2J2 DEGS2 DIO2 ECH1 ENO1 FASN FGFR3 FLNB GHR HMGCR HMGCS1 HSD11B2 HSF1 IDO2 IGF2 JUNB KDM6B KLF2 KLF5 KRT16 LDHB LONRF3 LPIN1 MYO6 NOX4 NQO2 NSDHL PFKP PGAM1 PLCB3 PTN SOCS2 SPTAN1 SQLE THBS1 TSPO UGDH UGT1A6
Column: v1.xml-Table_1-Gene

Paper: PMC6581032
